Paper: PMC13586697 (part 1 of 2)
Gene lists read by software from the paper's tables and supplementary files (Rummagene). Names were converted to human gene symbols, whatever the organism studied; row order is not kept.

Column: CPR-9999-e70280-s012.xlsx-Data_S6_DEG-Unnamed_1
Genes (1563): POLR1B, DHRS11, FGFR1, SAP18, ALDH4A1, BEX1, AMIGO2, NUSAP1, SOX9, NAT9, IMPA2, PRDM6, RPF2, UTP23, PLP2, AJUBA, WAS, IQGAP3, HEG1, MYO9B, CRYZ, ACTA1, KLF14, PDK3, TAF1D, AP3M2, HBEGF, FBXL5, PLCXD2, THAP3, ZIC3, NKIRAS1, AP5Z1, ANXA2, EPM2AIP1, NFATC4, FIGNL2, ASCC1, HSPA1A, VSTM2B, SLC61A1, PEX14, CDKN1C, CDCA8, C1GALT1, HMGN3, TIRAP, SLCO2A1, ILRUN, DUSP3, NOTCH3, ZNF394, GEMIN8, ARMH4, TDRKH, SRSF4, ABCC5, POLG2, MYO1B, PLEKHD1, PARP6, SLC29A3, B4GALNT3, ZIC2, FETUB, ACSF3, RAVER2, CXCL14, DOK2, DPF3, NDUFV3, TBL2, ING2, CLIC6, PURB, GADD45B, PHC2, ALAD, SELENOS, TXNDC15, ABCG2, PCGF5, INA, PRNP, RGS5, MYC, CEP250, NIPSNAP3B, FST, SLC38A1, EMP3, NIBAN1, PPFIBP2, CREBL2, RPP21, TMCO6, FHOD1, AARD, TRIB3, TIMM10, MAGOHB, DKK3, LSM2, ELOVL5, SH2D4B, RNF19A, PTPRJ, ATF5, GOLIM4, PDS5B, AAAS, SPICE1, EXOC4, KIN, PRSS23, CORO2B, TCIM, SHFL, SINHCAF, MNMIP1, CEP112, MAP3K9, AKT1S1, CMAS, NSDHL, COPZ2, ARHGDIB, ECH1, PKD2, BMI1, EOMES, QTRT1, TMEM64, WSCD1, SYNM, TESC, ADRB2, KHDRBS3, KHK, NME1, MKRN1, NPY, HELB, MTFR1L, PPP1R14A, PIK3CD, SLC2A3, RIGI, GOLM1, HES1, PHACTR1, VPS37B, CAMKK1, COMMD4, FJX1, TERT, SAT2, SP4, ENPP5, PTPN12, NEK9, GNG3, YPEL3, DGKI, GALK1, HDGFL3, LPCAT1, PDPN, SOCS1, MGAT2, CNTRL, FRAT2, ZBTB1, EN1, ERCC6L, RSRP1, TNFRSF1B, TWNK, MPST, KDM5B, PMEPA1, FFAR4, NEURL1B, PPP2R2C, DDIT3, MMP3, LRRC4, PPARGC1B, WDR54, POLR2D, DSC2, NR6A1, ARHGAP17, RAD54B, MTA1, VPS37D, APOE, GRAMD4, RBKS, MGST3, SACK1H, PLEKHA7, ZC3H7A, TM4SF1, CTTNBP2NL, SLC23A2, CIDEA, CEP57L1, BHLHE41, GSTO1, SRGAP1, PEG10, CDR2L, NMNAT1, MMP9, EXOSC9, ITGA6, H2BC6, LTA4H, CD40, STEAP1, RPP38, SLC18A2, TFRC, ORC6, SEMA3E, PDK1, CPLX2, PFKFB1, HOXC9, CAMSAP3, GGNBP2, SIX2, TCF19, STK4, PLXNA2, MLXIPL, TMEM125, SPATS2L, CCNL2, CDCA2, SOBP, SNX7, DDX3X, MLYCD, PARD6G, YTHDC2, DEPDC1, TMEM50B, RGL3, CMTM3, SEC11A, KRT19, PHLDA2, SOAT1, PHKA1, TDRD5, G6PC3, IGFBP2, EML1, ZFTA, TASOR2, CNIH2, PEBP1, GSTA4, BOP1, CCND2, VCPIP1, EID1, SBSN, FBXO9, GPC4, CBFB, TENT5B, MPPED2, TASOR, ANP32A, TIMCC, RNF11, TRA2A, DAB1, LIMK1, CHCHD5, DHRS9, RAMP3, SMAD6, AGPAT4, PQBP1, ELOVL6, SH3GLB2, ZC3H4, HMGB3, RAB40C, ID1, ST3GAL5, HRC, KMT5C, TFPI2, NAGS, CAMTA1, AP1M1, EBF4, CASQ1, RACGAP1, JAM3, GUK1, DTD1, NR0B1, P2RX4, DPYSL3, CENPB, ZSWIM1, CRABP1, RBM15B, PTK2B, TMEM256, PARK7, ATP6V0C, TAF1A, TIGAR, KLHL32, AXIN2, TBC1D19, CD24, DACT3, TUBGCP2, SCMH1, LACTB2, CCDC34, POU3F1, SH3BGRL3, LRRN4CL, H2AZ1, MIF, COX14, SRSF5, PBXIP1, CDKN2A, FAABTP, NABP1, ARIH2, SNCB, ACSL4, ERGIC1, GATA2, GPRASP2, HIRIP3, AIRE, CLDN7, FGFR4, B4GALT5, EPHX1, RALGPS2, FAM114A1, LY96, CCNYL1, BNIPL, MYL9, UNC119B, GNAZ, HDX, CCDC61, AFAP1L1, ATP6V1C1, RDH10, ALDOA, FBXO27, GPX1, WASF3, THNSL1, SFI1, TGM1, F2RL1, FZD1, ZBTB38, FHL1, KLF13, CMTM8, BCAT1, ADAP2, DIP2B, PIEZO2, DCLRE1C, MEST, HSPD1, CCL2, KPNA6, N4BP2L1, SCHIP1, LIN28A, EPB41L1, ARHGDIA, PTP4A1, EGLN3, GSTT1, HDHD3, EXOC8, TUSC2, AVEN, SLC37A4, RRP9, PITPNC1, PECR, HMGCL, MYD88, WDTC1, SYNGAP1, ARL4C, GM2A, EFNA5, B3GNT3, ABCD4, PXMP4, PFN1, TRIM6, DACT2, ACTA2, PER3, L2HGDH, SLC22A17, ZFP36L1, B3GLCT, ZFP36, ZSWIM6, PRKRA, CENPA, GOLM2, TRIM36, FBF1, DEPDC7, ZSCAN22, TBCEL, NANOS1, PYGL, RXRA, DNM1, ZBED3, SLC30A9, SLC26A2, SEMA4G, MPZL1, ANKRD1, SCAND1, ARRDC1, SLC39A6, TPP1, UCHL1, TEF, ASF1B, FOXL2, ESPN, GAP43, JRK, CRB3, BABAM2, LRRC75A, SRSF6, GOLGA7B, B4GALNT4, CCDC89, KIF3A, TTC39C, MAPRE3, NKD2, EFNA4, BAZ1A, ARHGAP19, ALDH3A2, SLC2A8, GNG2, MARVELD3, NCAPG, CHMP6, STAG2, DNAJC25, KRT18, BAG5, PACSIN1, COQ10A, LRRC8A, B3GNT7, ZFPM1, TMEM50A, CCNG2, SLC12A2, ANKRD2, PLK5, SMAD7, SLC35F2, PNCK, ANKRD49, SMOX, CYB561D2, APLN, ATP1B3, C1QTNF12, NKX6-1, H2AC4, FOLR1, RTKN2, THBD, PPP1R10, GSDMD, ANO10, GNAO1, NDRG2, FLOT2, RAB34, EXO5, EZR, CCDC86, TSC22D1, PPM1K, POLI, CCDC181, VANGL1, DDIT4, CSK, MTG1, FBXL14, MAD2L2, ALDOC, PPAN, MAGEC2, SARAF, WNT5A, SERPINB2, RRAGC, SNX1, LDLRAP1, ZNF445, PYM1, MFSD1, DRC9, FRRS1, TPI1, PODXL, CCDC71, PSTPIP1, MRPL17, WDR82, RBM46, DDIT4L, MCRS1, LAD1, KBTBD8, C12orf57, SPRED2, NISCH, PSCA, PFKL, NOCT, KDF1, OTULIN, DDX5, ZBTB32, EHMT2, CDCP1, WFDC2, TUBB3, ST6GALNAC6, SACK1F, SNAI2, EXTL2, BANP, RAB42, NDRG1, MORN2, RPS6KA2, TRMT6, CNKSR1, ZMPSTE24, ARRDC3, SMTNL2, VMP1, SPP1, PARD6B, HOXC6, ATXN7L3, EHD2, IER5, PXN, MYCBP2, RPL36A, LYRM9, FAM222A, SEMA6B, ARPC5, ANKRD13D, KRTCAP3, TOR1A, ANXA8, CSRP1, TCAIM, CBX7, VIM, CLCN3, RAB11B, SLC43A3, CHAC1, FBXO44, INTS5, CIAPIN1, HS3ST1, MAP4K5, SLC10A3, HNRNPM, SLC22A7, NOTCH4, LIPH, GZF1, TMEM115, FGF7, UBE4B, CD52, CD44, SKIC8, RETSAT, KATNAL1, ANXA4, NR1D2, EGR1, PROSER2, GRSF1, FTO, MGST1, PACC1, RNF13, RAC3, ARID3A, DLL3, AK8, FLNB, RNF144B, H2AJ, DYNLL1, F3, MFSD12, PLPP1, ACAT1, INHBB, IGFBP7, MPP7, NARF, PIM1, CLP1, MFHAS1, KLHL27, B3GALT6, GDF11, ADAM10, MIP, COPG2, MEX3B, WDR91, FANCD2, IRAK2, DNAJB11, SOCS2, MAPK8IP2, SRXN1, LNX1, AMN, ELAC1, NOP58, UEVLD, H3C1, ALG11, MICOS10, HYAL2, SPRY2, MREG, RABL6, C1D, APLP1, PPP1R35, SLC30A3, S100A11, CLN6, CLDN6, SLC38A4, HEXIM1, ELF3, MAPK3, NKRF, STBD1, CROT, RASA4, PDZD8, URGCP, ARHGAP8, PARVA, FASTKD5, KDM4B, H2AX, PDSS1, NECTIN3, EVA1C, TMEM176B, MRPS7, SCT, ADGRG1, PRPF39, FARP1, ANKRD37, CCDC15, PTDSS1, TMEM126A, CLYBL, SLBP, LMO2, WASHC1, RNF215, TACSTD2, ENO1, SLC38A7, MYO18A, LAMTOR3, SERPINH1, RRS1, TCEANC, TRMT61A, MIPOL1, MPP2, MARS2, TSPAN33, ZAP70, RPL23A, NOC4L, NXF1, TSKU, KIF21B, ARHGAP18, PDE10A, UBTF, RRM2, DCXR, UCP2, RTN1, WDR6, SEC24D, SAMD5, EPB41L4A, ERAS, MIXL1, EPHB3, RPP25, SIGMAR1, PGAM1, PGRMC2, RFC1, NUBP2, ALG2, TBX18, CDA, RBM28, CMIP, NIM1K, APOC1, PIGL, USP27X, NRIP1, NSMCE3, PWP2, CRLF1, RRP1B, ZEB1, THAP2, LIPG, COX7A1, NXPH4, MTHFD2, SLC20A1, UST, CAVIN1, MYH10, GAS1, PCCA, SLC1A5, SMIM1, IP6K2, SERAC1, NUBPL, MSRB1, GCLC, TMEM17, TMEM185B, GLIPR1, TMEM43, CCDC85C, DAZL, PBK, SERPINF1, PGM1, SLC35B1, MMP10, CEP19, TJP3, KIF5B, ALDH3B2, PRSS8, ELAVL2, PHF13, CCHCR1, PRRG4, KCNC4, CPNE3, HSPG2, SUSD4, AGBL5, SLC52A3, ARID5B, TOX4, TOX2, LY6S, CASTOR2, NDUFB4, GUCD1, PCIF1, GRPEL2, RAB27A, ASPNAT, MDH2, POLR1G, ZIC5, DLX3, ANXA6, CPT1C, CDKN1B, HTR1D, TCEAL1, UBALD2, ZBTB7A, TMEM184A, SCARA5, S100A10, FERMT2, NIPSNAP2, ABCA1, RABGGTA, MAN1A2, ARHGAP45, AGO4, PREX2, KICS2, REEP4, SMIM10L1, BIN2, LCMT2, HIRA, UTP4, GAPDH, PPP1CC, MPV17L, RAD51D, BMP7, HMX1, TRAPPC4, RAB25, KDM4C, TRUB2, PFKFB3, PAPSS1, GGT1, SIRT1, PRR13, TERB2, PRAF2, FOXQ1, RPS19, MICU2, ALG13, BSPRY, CHRNA4, RPS15, HSD17B2, GNG11, FUCA1, MIB2, ENDOD1, PINK1, CEP170B, CHST2, AUH, EEFSEC, EIF1AD, LAPTM4B, VASN, ALDH1A2, RGS11, TMEM267, STX11, HPS6, SOX4, PTGS2, FAM221A, ALCAM, HPDL, TSPAN6, LAMB1, PSENEN, MSN, AKAIN1, PEF1, CEP85, MPHOSPH9, CAMK1D, SOX21, PGBD5, PSORS1C2, PLAUR, CSTF3, C2CD5, SMIM24, RHBDD3, PCSK1N, STAR, TMEM114, INKA2, SHROOM3, HOXC13, CDH4, PARP8, HSCB, POLR3K, VPS8, PFKP, MYO6, MKI67, TFE3, PGK1, GGT7, CRELD2, IRF6, METRNL, SUMO1, AS3MT, LEMD2, ARHGEF26, TRAPPC9, CGN, RHOB, SRPK2, ALDH5A1, FOXA2, THBS2, DCAF12L2, EIF4E3, KCTD12, CDC42BPG, IER3, ESRP1, BUB1B, ALDH1L1, QTRT2, KCTD14, TIMP1, TLE3, BCL3, VGLL4, JAKMIP1, SLC25A33, RCAN3, ANGPTL4, PWP1, LRRC1, JUNB, IFT81, SH3GL3, IFT52, NR1D1, MTMR1, PLEKHO1, SLC15A4, PITHD1, WDR75, P4HA2, RTN2, BBX, TSLIG3C, VPS37C, RHOV, HEXB, ESF1, SCAPER, AREG, NGF, NSMCE1, PPP1R13L, WIPF1, PECAM1, DUSP2, FBXO2, SYCP1, MRPL23, ELP3, ACBD7, SUN1, WSB1, UTP14C, ACP6, PRODH, CD68, RBP1, RASGRP4, SPTSSA, PRR11, SYNCRIP, MCRIP1, APPL1, LACC1, FCSK, TXNL4A, CDC42EP2, ZDHHC18, MBNL2, DDX39A, LMO7, SLC35E4, KLF2, JUND, SLPI, LIMCH1, SCD5, RRP12, CCL7, FASTKD3, PLA2G15, NHERF1, TOR1B, OGDHL, IGF2BP2, PDE3B, ESCO2, PTPN9, NUDT11, CORO2A, LYRM4, BLVRB, PPP1R3B, SLC35C1, SLC25A30, H4C8, CDX2, TMEM86A, IMPACT, SLC9B1, TCHP, IL11, MYLIP, AGFG2, KIZ, KDR, HOMER2, INCENP, FAM53A, SCARB2, PTPN21, HSF4, KNTC1, NUP210, ATP2C2, RPL11, TMEM161A, CYREN, FKBP1A, FAH, DPPA2, PTH1R, LONP1, SDC1, POLD4, GADD45G, DLK2, FBXO36, WNK3, CBFA2T3, FOSL1, FBXO21, UBE2QL1, KLC1, PDX1, GAS2, TMEM53, FAM107B, CHST13, AGPAT2, FOXK2, HCFC1R1, ELK4, GPR108, MTMR3, FAM111A, TNFSF11, SQOR, LEMD3, PPHLN1, TRAPPC6A, SLC25A20, FGF11, PPP3CB, DIS3L2, CASP8, HOXC12, IDI1, ACER2, ZBTB44, EN2, SPACA6, SOX13, PTPDC1, CDH2, PLCG1, KREMEN1, PATJ, HBP1, POLH, CXXC5, CDIN1, GBF1, DPH2, PTGR1, USP30, TMEM201, BCOR, SMPDL3A, SASH1, RHBDF1, DIAPH3, CACNG6, RESF1, FXYD6, HINT3, CXCL1, DOCK9, CLCN4, SLC25A3, AP1M2, EPN2, GTF2F1, TLE5, ADAMTS7, ICMT, RGS12, ARHGAP39, ZNRF1, EPS8L2, PTGR2, TBC1D9B, DELE1, INPP1, STXBP2, NCS1, MORC4, LIN9, NEIL3, ERO1A, DOLK, PDLIM2, INSYN1, PLEKHA3, CEBPB, TMEM183A, PHKA2, RRAD, OVOL2, ACSL3, ARRDC4, PALM3, NRGN, AIM2, CHSY1, CEP76, E2F3, KDM3A, CAPN5, MBNL3, ARHGEF2, NLRC3, PRDX3, FNIP2, NEK6, MYO1E, CDK4, TIA1, NEFL, TGFB1, SETX, COBLL1, SNX20, ETNK2, POR, TBX20, BATF3, HOPX, MAP3K3, FLRT2, IL17RE, EHD4, CTH, IDUA, ARHGAP12, NPTN, RPL17, FOXF2, HOXA1, SPSB2, RNF145, ENDOU, MAP3K12, IGFBP3, GSTCD, PELI3, CCDC71L, TBX3, AHCYL1, H2BC8, DUSP1, CRLF2, GABARAPL1, H3C2, PPP1R7, NICN1, ACYP2, FN3KRP, IER2, POLD1, CYP20A1, RRAS, GREM1, PNKD, ESX1, PCDH12, ATF1, MOV10L1, PRSS36, RAPGEF5, CENPX, AGAP3, CAVIN3, BOK, H1-2, CCDC112, CCDC18, EIF2D, BCAM, SGCE, CITED1, STX17, HNRNPAB, CTSC, ADPRS, C2CD4B, TCEAL8, ATG2B, PLET1, MSX1, PANK4, WIPI1, PARP16, CLU, NUDT13, CAPN6, WNT11, OSGIN1, RNF31, BCL2L11, SARS2, ADORA2B, RPRM, POLD2, KHNYN, LOXL2, SLC16A4, RPRML, CALCA, SFT2D1, KDM3B, RNF181, SPRY4, BORCS6, GJC1, MFAP2, VEGFD, BUB1, FAM220A, WDR72, TLNRD1, SLC46A1, COX6B2, MYRF, TGIF1, CEND1, AGRN, EGLN2, LMO4, NECTIN2, CASZ1, TPM1, SHISA8, SNX33, YPEL2, POLR1E, ANAPC7, BORA, KLHL8, SAT1, RIPK4, SOX15, H1-3, TMEM63A, TAF11, CIT, EIF2S2, CELF5, ZBTB6, DPM3, NR1H2, ESRRB, NYAP1, USP48, BNIP3L, COL6A1, FSTL1, MGARP, FUT8, ENTREP3, VPS26C, JAG2, BCCIP, FGFBP1, IL25, SEPTIN4, MAT2A, PARP1, PRSS22, PKP2, NUAK2, PHOX2A, MFSD2A, INHBA, PLOD2, AKIP1, AFF3, CEACAM1, IFT46, IQGAP1, HOXD13, WDR74, RBM20, CDC50B, RPS6KA6, ACAP1, ZNF496, FREM2, GSPT2, GMPPB, LGALS3, LAPTM5, DPYSL2, NUDT10, TRIT1, SPRED1, PLEKHH3, GUF1, BCAT2, IFRD2, OXCT1, FSTL3, FKBP10, RPL28, TRIR, MSANTD4, DTNBP1, TP53, KTI12, GALNT18, TET2, UBTD1, SOX2, ITIH5, CPOX, CEP350, HECA, PARP10, NODAL, MXI1, PRMT6, FUT4, POLR1F, GULP1, NETO2, KANSL3, NUP62CL, ARRB2, TMEM102, DENND6A, RAB11FIP4, PTPRF, TEFM, CUEDC1, DNAJC5, AHCY, SEPTIN9, TPCN1, SOCS3, TUBA1A, RNASE4, RPL15, SV2A, SLC16A13, TIPIN, REEP3, ATF2, PPA1, ARHGEF16, PIK3CA, KLHL13, PRXL2B, ASCL2, TIMP2, CLSTN3, ATP7B, SDF2L1, ICAM5, RTL8A, GSTZ1, EFHD2, PCED1B, GJB5, IL23A, BRMS1L, GHR, HCN2, OTX1, CADM4, CD200, MROH1, YAF2, COL1A1, VEGFA, CSNK1D, AMD1, GYS1, IZUMO4, ZNF296, RTL8B, DNMBP, CLIC1, SAP30, TMEM205, CPE, SIRAL2, LRRC8C, RHBDF2, EEPD1, YJEFN3, MND1, SLC18B1, EFCAB11, MAPK12, FUNDC2, TDRP, CLPTM1L, ZC3H12D, MYCN, PKDCC, SLC35A4, MARVELD1, SC5D, GPX3, CEMIP2, MIF4GD, TPBG, SELENOM, ZC3H14, COQ8A, FGGY, MAP3K8, RAB20, TSC1, ANAPC13, TMEM222, RNF128, RNPEP, TRIM27, CTSK, FAM131A, ASL, PRKAR2B, GPR4, GSTM1, EGLN1, DPP7, DUSP4, PPM1J, KDM5C, JSRP1, GINM1, AQP3, NDUFA13, TYW2, TBC1D1, NAGPA, PPP1R14B, COL9A3, PAK1, POLG, TLCD1, PTPN3, LRRC14, RPL26, VSTM5, NAA50, TOP2A, HPCAL1, ENTR1, SAC3D1, DCAF4, IRX4, XTBD1, ITGB4, TUFT1, CKAP4, NUCLEOLIN, RNF111, MRPS16, DIDO1, ASXL2, CLSPN, CYP26A1, RABIF, NPC1, DYNC2LI1, RSL24D1, STC2, CKAP5, TMEM38A, CX3CL1, CNNM2, CYFIP2, IFT54, MOV10, BBC3, PDGFB, SLC2A6, S100A13, STARD3NL, CDKN2D, GAS2L3, VPS39, CD83, UBE4A, AZIN1, JAGN1, SLC67A1, SRGN, DDAH2, HEATR3, MSH5, PTGS1, NRN1, EVA1B

Column: CPR-9999-e70280-s009.xlsx-Data_S7_Up-regulated_DEG-Unnamed_1
Genes (264): MYLIP, SELENOS, PRMT6, POLR2D, C1D, CD24, HEATR3, UCP2, MGAT2, TRIB3, PRR13, TPM1, B3GALT6, NODAL, UTP14C, TXNDC15, MRPS7, SAC3D1, LRRC1, HNRNPM, MCRS1, SPSB2, NAGPA, VPS37C, TIRAP, CCDC71, CTH, SLC38A7, SLC35B1, PLEKHD1, HSPD1, CCDC89, EPS8L2, PBXIP1, CSK, IGFBP3, CCDC86, CHST13, PMEPA1, NME1, NUBP2, PTPN9, PSTPIP1, SLCO2A1, SNX1, CYP20A1, ELF3, KBTBD8, TCEAL8, SLC23A2, DTNBP1, PFN1, DSC2, FXYD6, NR1H2, XTBD1, ATP6V0C, LSM2, WSB1, ADAM10, NIPSNAP3B, OTULIN, HPS6, DUSP3, LRRC14, FBXO9, SARS2, EPB41L4A, NRIP1, SLC18B1, IMPACT, NSMCE3, TASOR, TLCD1, MSRB1, HEXIM1, EXO5, RRS1, PTPRJ, DLL3, DHRS11, RDH10, TAF1A, RBP1, TASOR2, ATXN7L3, RRAD, TUBA1A, DDX3X, ALDH1A2, UBE4A, EGLN2, DAB1, EFNA5, PIGL, GSDMD, TRIR, PARP10, RRP12, ANKRD49, CORO2B, PPAN, NUP62CL, TUSC2, HTR1D, GPR4, INKA2, GCLC, ATP1B3, PLXNA2, RABIF, AXIN2, FBXL14, CIAPIN1, MAP3K12, ARPC5, BIN2, EXTL2, GTF2F1, FAABTP, AKT1S1, ACSL3, GAS1, FGFR1, TRAPPC4, ENDOD1, NXF1, RNF111, AMIGO2, ZBTB38, EXOC8, MYD88, JRK, CEBPB, PCED1B, TBX3, SERPINH1, SLC10A3, SMIM24, ALG2, BOP1, INTS5, DYNLL1, TMEM185B, BCL3, DLK2, TXNL4A, AP1M1, PURB, FBXO27, CIDEA, SPTSSA, PKDCC, LIPG, ZC3H4, TLE3, SLC16A4, PWP2, RAB11B, ANKRD2, SLC38A4, MARS2, JAGN1, GNG3, HNRNPAB, POLR1G, PYM1, TDRD5, MRPL17, BRMS1L, HDHD3, SLC12A2, FUT8, PTDSS1, CX3CL1, DNAJB11, HYAL2, TSC22D1, ATF5, RHBDD3, KTI12, ALAD, STARD3NL, DDX39A, ORC6, MFHAS1, CLCN4, SMIM10L1, SLC61A1, RPP25, ENTREP3, EXOSC9, MDH2, CEND1, COMMD4, SLC25A3, ZBTB7A, SCD5, CYB561D2, AP5Z1, GMPPB, ABCA1, SNX7, CDK4, SLC26A2, CSTF3, SKIC8, PPP1R14B, NPTN, MYCN, PRDX3, WDR6, SLC46A1, ATF1, DNAJC25, IFRD2, TMEM102, SACK1H, TIGAR, CMTM3, SLC35C1, FGFBP1, RRP1B, H2AX, FOLR1, DOLK, CCDC71L, SNX33, RBM46, ITGB4, ZNF445, JUND, C12orf57, ADRB2, SDF2L1, PPP1R7, EPM2AIP1, HMGN3, CRELD2, MSANTD4, CLPTM1L, DIP2B, RNF11, SRSF5, SCT, TMEM115, EIF1AD, DACT2, TRIM6, TIMCC, RBM15B, TYW2, TLNRD1, SLC35A4, TUBB3, SPATS2L, WDR82, SLC16A13, SLC38A1, NKIRAS1, S100A10, THAP2, SEC11A, SOX13

Column: CPR-9999-e70280-s014.xlsx-Data_S8_Down-regulated_DEG-Unnamed_1
Genes (358): LDLRAP1, AKAIN1, ZBTB32, H4C8, MTG1, PLCG1, ZFPM1, KIZ, ILRUN, CALCA, CNTRL, AGO4, TMEM63A, MGARP, N4BP2L1, PRNP, OTX1, DNAJC5, PHOX2A, MAD2L2, MSN, TSPAN33, ZDHHC18, ANP32A, FBXO2, ELP3, TERT, TMCO6, H2BC8, PFKL, SLC35E4, IMPA2, RPL23A, NMNAT1, LAD1, GNG2, TDRKH, PLOD2, ARHGAP17, FBXO44, GAS2L3, SEMA4G, HPCAL1, ITIH5, ICMT, GAS2, H1-3, UBTD1, STBD1, FAM107B, GOLM2, NRGN, TBCEL, ANKRD13D, ST6GALNAC6, NRN1, UBE4B, AAAS, COPG2, CACNG6, INCENP, PYGL, LAPTM4B, CBX7, KDM3A, HSCB, PFKP, EPB41L1, MSH5, ANKRD37, DOCK9, PRR11, ATP7B, MAPK8IP2, PECR, ALDH3A2, VEGFD, APLN, CLYBL, PRSS22, RPL28, SEMA3E, EIF2D, IFT81, TBC1D1, ZAP70, RABL6, APOC1, MORC4, ADGRG1, IL25, KDM3B, ZNF496, BMP7, DGKI, SLC2A8, SLC22A7, SINHCAF, ARRB2, AFAP1L1, ATP2C2, MORN2, POLG, WIPI1, FAM114A1, STC2, PTP4A1, CRLF1, EGLN3, RASA4, TLE5, GUF1, MPZL1, PLK5, H2BC6, FANCD2, TOX2, HMX1, MXI1, PDS5B, KNTC1, CD52, SP4, BORA, ACAP1, SH3BGRL3, BNIP3L, SQOR, BUB1B, HECA, CAVIN1, CDKN1B, MEX3B, POLG2, H2AC4, RAB34, SYNM, HBP1, CD83, OGDHL, TPCN1, APLP1, CEP85, CCDC85C, ACBD7, RAD54B, CCDC61, SLC22A17, POLD1, PPM1J, GPX3, MPV17L, B3GNT3, EVA1C, MIF, RPP21, ARHGAP19, HELB, KDM5B, SHFL, PRKAR2B, RAMP3, PXN, GSTCD, NR6A1, CNNM2, PLCXD2, GOLGA7B, S100A13, CKAP5, RAC3, VPS39, GALK1, NR0B1, ALG13, AK8, ARRDC4, TUBGCP2, L2HGDH, IFT46, SCARA5, NAGS, RGS11, CNIH2, LIMK1, VEGFA, PCSK1N, PRKRA, SCARB2, SRPK2, PELI3, STAG2, GEMIN8, BAZ1A, SV2A, GSTA4, RGS12, EPHX1, RFC1, YPEL3, H1-2, MPP2, APOE, PROSER2, PDK1, KDR, CRYZ, RPL17, CCDC34, RPL36A, CPOX, SLC35F2, COQ8A, BCAT2, RHOV, IGF2BP2, FN3KRP, PACSIN1, ESCO2, MBNL2, SLC29A3, CAPN5, NCAPG, ARRDC1, F3, HSF4, CASZ1, RAVER2, CCHCR1, PER3, SNCB, NR1D2, HOPX, TET2, TESC, BHLHE41, KIF21B, PLEKHH3, CDCA8, DEPDC1, HSD17B2, PACC1, ZSWIM1, LONP1, DKK3, ALDOA, SDC1, VPS37D, PRRG4, CENPA, GZF1, LTA4H, BNIPL, NR1D1, RPS15, POLD2, LNX1, LPCAT1, LIN28A, DNM1, MYO1B, PCIF1, NDRG2, H3C1, PANK4, OSGIN1, SASH1, RTKN2, H3C2, FERMT2, RPL11, ARHGAP39, RPL26, GRPEL2, B3GLCT, PCCA, MLXIPL, IFT52, EHD4, ARHGAP12, ERAS, SAP30, SERAC1, MPST, PECAM1, FSTL1, PNKD, MKI67, FNIP2, FARP1, ENDOU, TBL2, GSTM1, PRXL2B, TMEM114, PAK1, ESRP1, VASN, CCNG2, ALDH5A1, PGK1, NEURL1B, CAMTA1, UNC119B, MND1, ALDOC, SMTNL2, NEIL3, GNAZ, BUB1, WDR54, CLIC6, NUBPL, DDIT4, IER3, CDCA2, RASGRP4, TMEM86A, CDIN1, SELENOM, SH3GLB2, KHK, GABARAPL1, PBK, LOXL2, MAP3K8, MGST3, NPC1, EML1, YPEL2, TSC1, NUSAP1, TGFB1, TNFRSF1B, MKRN1, HSPA1A, TMEM256, TFE3, TMEM50A, MAPK3, ACSF3, TOP2A, SLC30A3, IQGAP3, SEMA6B, POLH, PPM1K, B4GALNT3, GPRASP2, ARMH4, RPS19, TSLIG3C, RPL15, JSRP1, RGL3, RNF128, RACGAP1, DTD1
